Paper: PMC3375583
Source: Rummagene, which extracts columns of genes from supplementary tables. Genes are given as human symbols even where the study used another organism, and not in the table's order.

Column: ard-71-7-1117.nxml--Gene
Caption: in our UK cohort, eight had genotype data available in the US validation cohort (**table 2**)  Analysis of all JIA nominally associated SNP in oligoarthritis and polyarthritis subtypes in UK discovery cohort, the US validation cohort and combined meta-analysisGeneNHLH2CD2CD247PTPRCRBPJBLKIL2RAORMDL3PTPN2
Genes (12): ORMDL3, BLK, PTPN2, CD247, PTPRC, RBPJ, MACIR, IRF5, NHLH2, IL2RA, CD2, ANKRD55

Column: ard-71-7-1117.nxml--Unnamed_3
Genes (9): CD2, PTPN2, ORMDL3, CD247, IL2RA, PTPRC, BLK, NHLH2, RBPJ
